Paper: PMC6109778
Source: Rummagene, which extracts columns of genes from supplementary tables. Genes are given as human symbols even where the study used another organism, and not in the table's order.

Column: Table_7.XLSX-Table_S7_41_genes-ensembl_gene_name
Caption: Supplementary Table **S7**  Prioritized 41 rumen muscle gene candidates associated with MRT in the AUS experiment  Click here for additional data file
Genes (35): HEG1, NFIC, ZMIZ1, SUPT7L, AKAP6, SOX5, NEXN, RBPMS2, BNC2, STIM1, ZBTB20, KDM6B, RPRD2, PRKACA, BICRAL, ZNF362, UBE4B, ZNF469, MAPRE2, ZBTB39, ZFP36L1, OLFML2B, TNS1, SIK3, ZNF358, SYNPO, NR3C1, ABI3BP, WBP2, ZFHX3, RNF38, SAMD4A, RFX7, FOXJ2, PDK2

Column: Table_5.XLSX-Table_S5_SCFA_CH4_genes-ensembl_name
Caption: Supplementary Table **S5**  Gene expression correlation coefficients (r) with CH4 and rumen phenotype in AUS and NZ experiments  Click here for additional data file
Genes (34): KIF4A, PTPN13, NCAPG, ACAT1, BUB1B, ABHD11, CBR1, AKR1C4, AK2, NDUFA9, BSG, H2AC16, MDH1, PRC1, H2AC11, TOP2A, CA12, H2BC18, SULT1C2, CENPE, ABCC3, TXN, DLGAP5, H2AC7, KIF11, HMGCL, ACADS, TPMT, ACSF2, FAM162A, MIS18BP1, H2AC13, BDH1, TTK

Column: Table_4.XLSX-Table_S4_metabolic_gene_atlas2-Symbol
Caption: Supplementary Table **S4**  The annotation data from the latest sheep transcriptome atlas (Clark et al., 2017) for the genes involved in ketone body metabolic pathways and genes correlated with methane phenotype  Click here for additional data file
Genes (16): MAOA, ECHS1, ACAT1, BDH1, ABHD11, HMGCL, BSG, CBR1, SULT1C2, ACADS, ACSS1, AKR1C4, FAM162A, HMGCS2, ACSF2, HADH

Column: Table_3.XLSX-Table_S3_AUS-NZ-overlap_gene-gene_symbol
Caption: Supplementary Table **S3**  Overlapped genes between AUS and NZ network  Click here for additional data file
Genes (1024): LAMP1, ZKSCAN8, SPART, ETV6, COL5A2, COX5A, CNN1, ARHGAP35, RASA3, RAB1A, MPZL2, CEP170, EPCAM, MKI67, RYR3, ITIH5, ABCC3, COL1A2, ITGB1, LIMK2, WTIP, RELN, MGST1, FN1, ADH5, IRAG1, ACSL1, PPP1R3C, AFF4, ATP8A1, PLP2, PARP14, FOXP2, NSDHL, TAP1, RPL15, DVL3, PDZRN3, STAT5B, JPH2, ADARB1, LRRC58, NHLRC2, ARHGAP29, HIKESHI, ENPP3, FNBP1, UTRN, CREBRF, NFIX, PSMB4, LRRK2, NUCKS1, ATE1, PDIA3, IPO9, ZNF706, CLCN3, POFUT3, MCAM, SMTN, SERPINB10, DZIP3, RPS8, ARHGEF2, LMBRD1, NIPAL1, KCNMB1, AGTPBP1, MED13L, ATP9A, SPTBN1, FMOD, UQCR10, KAT6B, CDS1, NDRG2, PXN, ALPK3, CHP1, ENTPD5, ARRB1, SNRNP200, ARHGEF25, FTO, PKDCC, TMEM208, ECH1, SF1, PPA1, FXYD3, ZFP36L1, BCHE, MANF, SOS2, FBXO32, FAT4, KLHL42, EHBP1, PTCD3, MYH11, TMCO1, LAMA3, PFKM, CTTNBP2, CALCOCO1, ENDOU, POR, GLRX2, MGST3, ENTPD1, PCDHAC2, FAM114A1, RPS20, RHBDL2, LDLRAD4, ALOX15B, MDH1, SLC30A1, RPS23, YIPF6, ADAMTSL3, SLC38A1, SEC11C, TSPO, RDX, SEMA3C, LIX1L, MIS18BP1, MYH10, RBPJ, MRGPRF, SGCA, RNF38, GHITM, SLC25A3, EXTL3, CTNNB1, PDK2, FAM135A, PLEKHG2, GJA1, GOLIM4, RPS18, PRKCB, CEPT1, KRT78, GABBR1, PRDX6, UQCRH, FOXP1, POMP, COL1A1, FERMT2, ITGAV, ZCCHC24, SEC23A, STARD5, RAB11A, GALNT1, HDAC9, CAVIN3, BZW1, RBFOX2, RPS27A, WWTR1, CDKL4, NIBAN2, HIPK3, STRIP1, MAP1B, ITGA5, PLGRKT, PLA2G4E, KMT2D, UBP1, TPMT, ZC3H13, SSR3, DENND5A, KANK2, FHL1, HEBP2, GIPC1, PEX13, IVD, KMT2C, ZNF142, PEAK1, MPDU1, NADK, TESK1, ITSN1, RPL13A, LAPTM4A, TOP2A, ATXN1L, DLG5, RHOQ, SNX19, AMOTL1, THRA, ACTN1, EIF4A1, PIEZO1, UQCRB, ADAMTSL4, REV3L, DLGAP5, SLC2A12, DHX58, LTBP4, SIK3, MIA3, P4HB, TMEM33, TCEA2, MSRB3, TCAF1, SLC9A2, RBP2, MPC2, MEGF8, ITPR1, DTX3L, SORBS2, ATP6AP2, ZNF318, ZNF280D, RILPL1, SMG1, CENPE, CLIC1, ARID1A, SGCB, TIMP3, COX11, DENND5B, CLMP, CSPP1, SLC25A23, SVEP1, LRRC1, AXL, SPARCL1, WASF2, HSPE1, ATP5PO, TIPARP, BOD1L1, SESTD1, ARHGAP10, ZMYND11, CREBBP, DSG3, NEK1, HAT1, TM7SF2, MRPL39, ZEB2, CCDC9B, HMCN2, SNTB2, GMPR, SCFD1, SYNM, SLIRP, ADAM33, SLC25A4, EHF, TRMT10C, TMEM54, DYNLT3, ACTN2, RIGI, SMC2, BSG, CBLB, RPS12, CSNK1A1, LGALS7, RPL18A, ACAA2, ZC3H11A, TMEM53, STAU2, CAVIN2, ADD1, TPM2, HMOX2, ABCC5, MICAL3, PPARGC1A, ACTR3, SSR1, LENG8, RPL30, SULT1C2, DTNA, NXN, COL6A3, PRDX3, CSDE1, EEF2K, ZBTB47, PSMA2, RPL18, PKN2, RNF19A, CLGN, PHF2, TMEM131, TUBA4A, DDR2, PRICKLE1, HSD17B13, SNN, SPTSSB, PALLD, INPPL1, FILIP1, STARD9, SLC43A1, ANO6, UBR4, SLC37A3, MAL2, NDUFS1, TPM1, ARHGAP24, USP25, ANKH, TET1, FGFR1, COX7A1, SHANK3, PARVA, SPIN1, IRAK3, TMEM79, HPGD, H2AC16, UBE2Q1, DAD1, GYG1, DNAAF9, SEMA5A, KLHL23, ZYX, HDAC7, LTBP3, ALDH1A1, SMYD1, MEIS2, PSMD14, GGH, H2BC18, P4HTM, CKAP2, ACER1, SMARCA2, ZNFX1, MYL6, NARS1, CFL2, GNG11, HMMR, RRAS, MMUT, RER1, PKD2, ORMDL2, IRF2BP2, GPR87, KNL1, PYGM, SKI, MSN, SBF2, SMARCA1, TM9SF2, VIRMA, EFEMP1, DENND2B, CCNC, KIF13A, MAPK13, PERP, SLC16A1, ENAH, TRPS1, CDKL3, SFT2D2, MED12, JAM3, SMARCD3, LATS2, MICAL2, MGA, COL4A1, ITGA9, TBC1D1, SETD7, KANK1, TACC2, ECHS1, SMO, GRAMD1C, PPP1R12A, TXN, UGDH, FHOD3, AFAP1, TACC1, SACK1B, TMEM106B, DCUN1D1, CARM1, DCHS1, RBPMS, DGKE, ROCK2, ACSF2, LAMB1, FBN1, FAM162A, TTK, NECTIN3, WFIKKN2, RPL3, ABCC1, MLLT6, DSTN, LRP6, ARPC5L, GLO1, PLEKHH2, PDE4DIP, NFIA, COLGALT1, EML1, FGD6, SRF, PRDM1, CORO1C, REPS1, CD2AP, NUSAP1, GCNT3, RSBN1L, MACF1, MAP4, POPDC2, H2AC7, ATP6V1A, KIF27, ITPKB, PHLDB1, RAB2A, KMT2A, NF1, AASS, SSR2, PEX3, ZBED6, BAZ1B, BNIP2, EHD2, INPP5A, SULT1A1, AKT3, PTPRM, CALML4, BMPR2, RBMS3, LLGL2, COX5B, ABHD17C, MAZ, RBL2, SRRM2, OTUB2, NECTIN4, SLC2A4, MAP7D3, MARF1, OGN, H2AC13, FZD4, TMEM245, ZBTB4, SMAD9, PLEKHO1, RPS21, RNF150, COX4I1, HEG1, NDRG4, CALD1, KIRREL1, PDE2A, KIF4A, RPS17, PGK1, PSMB8, H4C3, PARD3B, CSPG4, LPGAT1, MGST2, ANGPTL1, SSR4, IL1RN, CHD3, LPAR6, PCDH1, CDC42BPA, IQGAP2, TMEM131L, ABI2, BICRAL, SYNE1, PLN, TNXB, RAP1A, RPS5, ATP5MK, BDH1, TOGARAM1, TMEM9B, JMJD1C, PSAP, PRICKLE2, ARMC10, BNC2, WDFY3, PDLIM3, ABL1, APP, ACIN1, RYR2, UQCRQ, MMADHC, NACC2, PSMB9, PGM5, RHOBTB1, PDK3, SEMA4C, TMPRSS11A, ULK2, ADK, MYL9, UNC13B, RPL22, SUGP2, ACSS1, ITGA1, FRY, CYB5R3, PLOD2, DPYSL3, SLC9A3, PLEKHA3, UQCRC2, CLCA2, OAS2, PTBP2, PTPN13, EIF4E3, MAL, ADAMTS10, TTC23, MAP4K3, GEM, DNAJB11, APEH, DOCK7, POF1B, MAGT1, ABCC9, TAGLN, TMBIM6, TRPC6, PIP4K2B, SPARC, PSMA3, PRELID3B, PDLIM7, ADGRG6, TBX3, CMBL, EVC, MAPRE2, PRUNE2, ZBTB20, KCNF1, SLC25A5, TMEM62, AFG3L2, GRAMD1A, RPL32, PHC3, PCOLCE2, CBR1, GUCY1B1, PPIB, C1orf198, GNB4, HMGCS2, NDUFV2, ANTXR1, NDUFA12, CLTB, ABI3BP, TGIF2-RAB5IF, UGT1A1, THBS3, NID1, CAMKK2, AKAP12, GNAI1, SLC35A3, FLNC, TFDP2, SACS, RNF213, DLC1, LZTS2, RPS3, ESYT2, ANTXR2, ACACB, MARK1, CSRP1, HIP1, KLHL41, SESN3, FSTL1, RAB23, ARHGEF40, MYOM1, PHF12, GHR, DMPK, RPL27A, IL11RA, PRRC2C, NID2, KIF20A, TTC28, TSC1, SCARA5, GDI1, HIVEP2, PPP1R12C, KLF9, TMPRSS11B, NCKAP5L, DPM1, PSD, DUSP14, ACADS, S100A9, MAGED2, THSD7A, BRD2, CCT8, KCNMA1, COL6A1, PCCB, CACNA2D1, CACNA1C, TGFBR3, NFIB, PRKCH, FAH, TRIM63, PAFAH2, PTGIS, TNS2, LY96, SERPING1, ERP44, BUB1, DNAJB5, COL3A1, SPTLC1, NEXN, SULT2B1, BAG2, ZDHHC17, ATP6V0B, ATP6V1E1, RPL17, H2AC11, HCFC2, SGK1, BKGD, POGZ, SMARCD1, MAP1A, LAMA4, MTFR1L, RCBTB1, CDADC1, RABGAP1, STARD13, PARP9, ESYT1, HADH, PECR, SCAF1, CEACAM19, DHRS7, AGO3, COL15A1, DAAM2, ERMP1, SLC33A1, LIPN, COL5A1, RBMS2, RPL12, PDE5A, SOCS5, FUT4, VCL, PXDN, ADGRL1, PSMA6, EZH1, ACAT1, HOOK3, NENF, OVOL1, PGM3, NDUFS2, CNTNAP1, ARL4A, ZNF512, COL4A2, COL6A2, LYPD2, SETD1B, SPEG, ATP5F1A, TEAD1, CCDC8, TCF12, NUS1, CAP2, RGS3, SETD2, CANX, PPP1CA, RRM2, DUSP3, PLCB1, FAT1, SPINT1, PMP22, SUOX, JMY, CTIF, TNRC6C, KIAA1614, KRTDAP, ILK, MAF1, G3BP2, COPS5, AHNAK, MITF, SLMAP, ALG5, AKR1C4, TLN1, HERC1, RPLP0, ZNF532, NDUFB3, LAMB2, MTCL2, FPGS, ERP29, AKR1D1, PLTP, RPS19, SLC35F5, ZBTB38, CDH1, NCOR2, OSTC, SACK1D, DPYSL2, RPL8, NRP2, ANK2, RAI14, P4HA2, LIMS2, COL14A1, SLC35B1, FNDC3B, RAB5A, SLC8A1, IFT172, PTPN2, ITGA7, SEC61G, ARHGEF11, ITIH4, RABGGTB, PRKCA, FANCD2, ATP5F1B, DARS1, HMGCL, SPEN, MRC2, BPTF, SEPTIN4, TMEM147, AKAP6, SORBS1, KDM2A, FH, PKD1, ARHGEF7, CARHSP1, OAZ1, ACTB, BLVRB, SYNPO2, WNK1, RAC3, MAPKBP1, FBXO9, ST14, OXCT1, AREL1, BPNT1, SH3BGR, IFT57, PPFIA4, EEF1A1, HDAC1, CDS2, AK2, CHD6, ATOX1, NACA2, IL20RA, PRDX2, STT3A, KIAA1328, SNX5, SH2D4A, DES, EMILIN1, DCAF7, ERBB3, LAMA5, RAPGEF2, EEF1B2, FHL2, TRIO, PTGFRN, ELMO2, COXFA4L3, ABHD11, BBX, RPS11, LAMC1, LPP, PLK1, PLIN4, RPL11, SLC5A1, ZDHHC20, GLYCTK, LATS1, IGFBP4, RNF128, ATN1, CD99, NCAPG, SARAF, CA12, FLNA, BCL9L, MYO1C, TEAD3, CAMK2G, TOMM22, ARHGAP12, COX6B1, IDH2, DERL2, SDHA, LRIG1, PTPN14, USO1, B2M, PDZRN4, TGM1, LOXL1, H4C7, MOV10, ZEB1, BRWD1, RSU1, TNRC18, RAVER2, KIF1B, PDE4D, RPS25, UBA52, H4C5, SPINT2, PHLDB2, PCOLCE, UBE2N, IFIH1, NDUFB6, LDHA, SVIL, ATP5PD, KLHDC8B, ELF3, PSMA5, KDM3B, STAM2, PLEK2, TMOD3, ARHGEF26, PLCB4, ADAM19, SLC12A2, CAV1, RPL31, RSF1, PDS5B, EIF2AK2, RPSA, PLS3, ANKRD52, CACNB2, MBD5, TNS1, ATP5MC3, BGN, ARAP2, METRNL, EPB41L2, DENND4B, CAND1, ASPM, THBS4, RAB11FIP1, DAB1, GLG1, PCM1, LIPH, FBXO31, MPDZ, ACVR1, YLPM1, ASH1L, SRCAP, ARHGEF17, MXRA7, CAVIN1, DCBLD2, ARL1, FOXJ2, EIF4G3, CYP26A1, BUB1B, SECISBP2L, DIP2C, IDH3B, ATXN3, NPR2, ARHGAP31, ANXA6, SH3PXD2A, PRC1, REEP3, IARS2, ANKRD22, SSPN, HSPG2, RCN1, ETHE1, PAM, S100A2, TXLNA, TGM3, RNF139, RPL29, OSTF1, TALDO1, RPL19, ADCY9, LMOD1, SKAP2, ECM2, S100A12, EIF3M, S100A8, SATB1, ATP2A2, IL13RA1, MX1, MLXIP, PGRMC1, H2BC21, TUFM, PCP4, ACLY, DYNC1LI2, SELENBP1

Column: Table_6.XLSX-Table_S6_DE_genes-ensembl_name
Caption: Supplementary Table **S6**  Genes showed differential gene expression with FDR < 0.1 between long and short MRT animals in the AUS experiment  Click here for additional data file
Genes (209): ATXN2L, NR3C1, WNK1, ASH1L, STK40, HELZ, UBAP2, TRAF3IP2, RNF10, SETD1B, KCNMA1, DAB2IP, PRDM2, ADAMTSL4, LCOR, NEXN, RPRD2, BNC2, EP400, TNS4, AACS, SCGB1C1, CMIP, NCKAP5L, SETD5, SRCAP, ZFR, RBPMS2, CAMTA2, APEX2, NCSTN, NHSL3, POU2F3, WBP2, DIAPH1, ATXN2, AR, TFAP2A, CLEC3B, KRT13, HEG1, SAMD4A, SOX5, TNS1, SYNPO, RNF214, RNF38, SEC24B, PLEKHM1, NFIA, BCL2L1, SRRM2, ABL1, NACC1, AKAP6, BRD4, TET3, SAMD4B, SIK3, AFF1, ARID5B, KAT6B, PPARD, MAP1A, NCOA6, MAP2K4, BCL9L, ZFHX3, TANC2, PRRC2C, TRERF1, SKI, RAB5B, SLC25A23, ANKRD52, MEF2D, PRSS35, ZNF609, MAPRE3, MT-ND5, C5, PCNX3, MLXIP, MAP1B, B4GALT1, BCL9, SREBF2, EP300, ZNF358, TAPBP, IRF2, ZMIZ2, SUPT7L, FBXO30, ARHGAP21, ZNF664, HSPB1, SF3A1, ZBTB7C, ACTB, CFL1, RNF111, PABPC1, KDM6B, CSNK2B, SOX13, PROSER2, PRKACA, ARID1A, PRRC2A, UCP2, CHD8, LPP, UBAP2L, ELF3, DOT1L, ZBTB39, CCDC6, BICRAL, SUFU, C1QL1, COL14A1, CHAMP1, NTSR1, ZYX, HIPK2, MT-ATP6, SRPRA, TCF7L2, BAZ2A, MAPRE2, ERC1, SMG7, LZTS2, LY6D, USF3, ZNF462, PDK2, GATAD2B, MDC1, DPP4, TET2, TXN2, FOXP4, TMEM63B, FAM120A, BCOR, ZFP36L1, NUP214, ZNF750, NFIC, OLFML2B, ECM1, CD44, TMEM131, RERE, DPF2, PHF12, MT-CO3, CIC, ATN1, ZNF469, ZBTB20, MIDEAS, SOS2, SETD1A, SF1, TPP1, BAZ1B, ANAPC1, C6orf136, TMEM184A, ARHGAP17, CUX1, SRRM1, APC, FGD1, RFX7, PXN, GASK1B, UBE4B, ADNP, ABI3BP, FOXJ2, HIVEP1, NEK3, NUP93, ZBTB4, ATXN1, OSTF1, ZNF362, AKNA, KMT2A, BMPR2, MAST4, SOS1, TGOLN2, SLC25A39, NFIX, ELF4, ADCY9, R3HDM2, WASF2, NCOR2, STIM1, ZMIZ1, PAX9, LRP10, MMP1
